Paper: PMC12041347
Gene lists read by software from the paper's tables and supplementary files (Rummagene). Names were converted to human gene symbols, whatever the organism studied; row order is not kept.

Column: 41467_2025_59132_MOESM6_ESM.xlsx-Fig_2L-gene
Genes (6): UGT1A1, UGT1A6, UGT1A7, UGT1A4, UGT1A9, UGT1A3

Column: 41467_2025_59132_MOESM6_ESM.xlsx-Suppl_Fig_2-Unnamed_1; 41467_2025_59132_MOESM6_ESM.xlsx-Suppl_Fig_2-Unnamed_8
Genes (5): TSKU, NR1I2, CYP3A4, UGT1A1, CYP24A1
